Paper: PMC9822106 (part 159 of 178)
Source: Rummagene, which extracts columns of genes from supplementary tables. Genes are given as human symbols even where the study used another organism, and not in the table's order.

Column: pcbi.1010761.s009.xlsx-Fib_GEMs-V3199
Genes (16): ABHD15, ARRDC4, ZDHHC17, IRAK4, ACAP3, SLC25A40, S100A16, MASP1, SC5D, CCAR2, HTRA1, SCRN2, UACA, GNAO1, PGM2L1, CFH

Column: pcbi.1010761.s009.xlsx-Fib_GEMs-V3200
Genes (16): FBXO3, NSF, OBI1, NXF1, ITPR2, DGCR8, MAP1B, ATP2B1, NRL, CMC1, VPS9D1, FAM219B, NPIPB4, ZNF91, TRMT6, BLTP3B

Column: pcbi.1010761.s009.xlsx-Fib_GEMs-V3201
Genes (19): SOCS1, VIM, ZNF14, SLC2A14, TUBB2A, ZNF638, YOD1, THAP5, SAT1, HEXIM1, MICA, COG3, SEL1L, HEMK1, BDP1, C17orf67, ZFP30, PRPF3, DDX39B

Column: pcbi.1010761.s009.xlsx-Fib_GEMs-V3202
Genes (16): PCLAF, EVI5L, IL11RA, TTLL4, ZRSR2, EPAS1, NBPF20, BAMBI, MT1F, RABEP2, RLN1, RHBDD1, ZNF836, TRIM52, SPON2, FIG4

Column: pcbi.1010761.s009.xlsx-Fib_GEMs-V3203
Genes (18): ACTR3B, ATF3, KCTD7, FASLG, SWSAP1, APOBEC3C, TNFSF12, ITPRID2, KLHL9, CNOT6, ZNF395, ZNF528, IFI30, KCNK5, ZSCAN16, TTLL4, KRT14, VCL

Column: pcbi.1010761.s009.xlsx-Fib_GEMs-V3204
Genes (16): CDC20, EPHX2, KLF12, DHX57, RBM47, H1-0, VWA5A, TMEM273, BTG2, LTA4H, PGGT1B, ZNF566, EID3, CTDSPL2, VPS52, FOXK2

Column: pcbi.1010761.s009.xlsx-Fib_GEMs-V3205
Genes (17): CKLF, XBP1, KIF13B, C2CD2L, PMP22, MICB, H4C16, HOOK3, ACAP3, RECQL, TMEM209, CPNE8, ZDHHC7, PDE4D, ZBTB4, SOCS5, LOXL2

Column: pcbi.1010761.s009.xlsx-Fib_GEMs-V3206
Genes (18): CEP250, MRPL38, EAF1, DKK3, FIZ1, MORC3, DUSP16, ZNF546, C19orf33, ZNF37A, ACBD4, SCG5, ZNF432, RAB4B, SPAG9, DLG4, CD300C, PKIG

Column: pcbi.1010761.s009.xlsx-Fib_GEMs-V3207
Genes (16): METTL3, LRRC32, ELAPOR1, TGFBI, SNX27, CLN3, CD59, TMEM91, WHRN, TYW5, SOD2, ACLY, CDH5, FAM43A, L3MBTL4, PHTF1

Column: pcbi.1010761.s009.xlsx-Fib_GEMs-V3208
Genes (16): NAALADL1, GATAD2A, SEC24D, KIAA0825, RALGAPB, DNAJA4, CENPT, TCF7, EMP1, SNCG, HSPB1, TMF1, COL15A1, CNBD2, RETN, EFR3A

Column: pcbi.1010761.s009.xlsx-Fib_GEMs-V3209
Genes (18): ZDHHC21, MATN3, TNKS, ACOT4, CEBPA, APLNR, MAP2K4, USP51, CHERP, TRMO, EFNA1, STMN1, CXorf38, NCF2, ARID2, GADD45B, ZBTB33, NAA30

Column: pcbi.1010761.s009.xlsx-Fib_GEMs-V3210
Genes (15): PSD4, THAP5, MLKL, TRIM11, RCN3, MILR1, ARK2N, SRGN, NEK9, RNF168, PPFIA1, DENND3, KLHL25, UGDH, EIF2AK3

Column: pcbi.1010761.s009.xlsx-Fib_GEMs-V3211
Genes (18): USP51, MPRIP, TARBP1, PPM1A, SLC10A7, PABPC3, CIDEB, OSTM1, MAP4K4, ST8SIA1, CPPED1, NFKB1, PAFAH2, ZNF816, CARNMT1, ZNF200, PIK3C2B, TSGA10

Column: pcbi.1010761.s009.xlsx-Fib_GEMs-V3212
Genes (16): PRICKLE4, MARCKSL1, DNAJB4, DPYD, ING1, BMPR2, AKT3, SLC36A1, MVB12B, FAM193A, CTC1, ACTG2, TRIB1, EDEM1, HIPK1, ANKRD36C

Column: pcbi.1010761.s009.xlsx-Fib_GEMs-V3213
Genes (17): CRKL, NCOA7, AMN1, DNAJC13, NEK5, ATG2B, SIN3B, TSLIG3B, CXXC1, PAQR8, NPL, ZNF410, PHF6, CLK2, MINDY2, PPP2R2B, SFMBT2

Column: pcbi.1010761.s009.xlsx-Fib_GEMs-V3214
Genes (17): KLK1, ODAD3, LY6K, CNBD2, ZFP82, HSPG2, GPX3, DNAJC27, MXRA8, CAPN12, RASGRP1, RNF216, MYLIP, TUBGCP5, ERO1B, BST1, GNG11

Column: pcbi.1010761.s009.xlsx-Fib_GEMs-V3215
Genes (19): SORL1, FLCN, MMP17, RBM15, CD79B, TOX2, ZNF528, ITGB4, MPZ, RAB20, PLPP1, ZNF441, OPA1, TOX, FOSL2, CD248, HOXB3, ZNF44, CRYZL1

Column: pcbi.1010761.s009.xlsx-Fib_GEMs-V3216
Genes (19): ENO3, HES1, FBXO44, SLC60A2, CABIN1, NFX1, F2R, FOXO3, PXYLP1, SPINK6, DAB2, CHORDC1, NFIL3, DAPK2, SCN1B, PTER, CUTC, MYLK, PRR4

Column: pcbi.1010761.s009.xlsx-Fib_GEMs-V3217
Genes (18): MTMR12, CASD1, ZNF646, WRN, TGFBRAP1, PLAUR, DUS2, H3-5, SIRPA, NBPF11, MBTPS1, RRAGD, ZNF429, RNF125, TUBB6, UBE2Q1, ID1, CHRNE

Column: pcbi.1010761.s009.xlsx-Fib_GEMs-V3218
Genes (16): CLIC3, DSTYK, FAM53B, ZNF18, MAN2B1, TIGD1, OAS3, JAG1, GJB6, CENPL, SIN3B, WHAMM, ZNF83, ACTR3B, FBXO46, GK

Column: pcbi.1010761.s009.xlsx-Fib_GEMs-V3219
Genes (16): BATF3, SLC2A13, BCOR, CAPN15, FSTL1, RELCH, NBPF11, SUZ12, PPP1R14B, PIGA, AP5B1, HEATR5B, PLCB2, IFITM1, CXCL1, DNAJC27

Column: pcbi.1010761.s009.xlsx-Fib_GEMs-V3220
Genes (16): KRIT1, TNS2, TBX1, IGHMBP2, RFX1, KDM7A, MAP3K5, MT1G, FBXL4, TUBB4B, BMI1, IFI6, NOCT, SUMO4, NEK4, SUSD1

Column: pcbi.1010761.s009.xlsx-Fib_GEMs-V3221
Genes (16): RASGEF1B, ZFAND2A, CDC42EP4, MTRFR, ITGAE, ADAMTS10, MLLT11, ZNF432, PFKFB3, CUL9, TTC33, TEP1, FKRP, EPC2, FOXO3, CERT1

Column: pcbi.1010761.s009.xlsx-Fib_GEMs-V3222
Genes (18): EML2, RASA1, PXK, ZNF44, PBX2, POC1B, ST6GALNAC6, SMKR1, HEATR5B, ZNF611, KDM4C, ADAMTS5, APBB1, RCBTB1, DSE, P4HA2, TIA1, TSC22D1

Column: pcbi.1010761.s009.xlsx-Fib_GEMs-V3223
Genes (19): PSME4, TOR1AIP1, DAPL1, PTPRJ, TAB3, BCAM, CTSW, RUNDC1, TIRAP, NBPF9, SLC25A36, ZCCHC8, ZNF510, BRSK1, TRIB2, CPD, CAPN3, ABHD3, PALM

Column: pcbi.1010761.s009.xlsx-Fib_GEMs-V3224
Genes (16): TBC1D15, YJEFN3, APOL2, ACTC1, SGMS2, CEP135, KCTD13, HSPH1, RUNDC1, MX1, SUPT3H, RNF146, PDE4D, IRAG2, MROH1, TMUB2

Column: pcbi.1010761.s009.xlsx-Fib_GEMs-V3225
Genes (18): BLTP3B, TOGARAM1, PLBD1, CYSLTR2, AREL1, MLLT3, B3GNT2, NBEAL2, IRF7, CDKN1A, SVIL, PTGES, PITX1, NBPF12, SRGAP3, ANKFY1, METTL15, MYLK

Column: pcbi.1010761.s009.xlsx-Fib_GEMs-V3226
Genes (16): TRMT1, RNF216, MTMR12, GJB6, RSKR, H2AC20, LIMK1, OGT, COG1, CRABP1, MED15, DUSP10, TLR5, ZNF430, MSL2, EVI5L

Column: pcbi.1010761.s009.xlsx-Fib_GEMs-V3227
Genes (14): CDKN2C, MFHAS1, CENPB, TUBE1, RAD17, SMOX, ZNF181, TMEM33, CD86, FBF1, MAP1A, CASP2, MRC1, ABTB3

Column: pcbi.1010761.s009.xlsx-Fib_GEMs-V3228
Genes (17): SIN3B, LYN, MAP3K10, ENTPD1, KIAA0586, ATP5MGL, MEF2D, NBL1, NUFIP2, MDC1, SYNE2, RLN1, NBAS, ZNF354B, ACTA1, FSTL1, USE1

Column: pcbi.1010761.s009.xlsx-Fib_GEMs-V3229
Genes (17): SCIMP, CD59, RPS6KC1, ZSWIM4, OASL, GPR183, ZNF10, ZNF417, MIA2, IL23A, SESN3, IL1R1, FMOD, IGFBP7, XRCC4, FHL3, NXPE3

Column: pcbi.1010761.s009.xlsx-Fib_GEMs-V3230
Genes (14): CUL9, CMKLR1, RBM34, ISG20, SCRN2, ACTN1, ZNF785, BNC2, CLCN6, ACYP2, PSCA, ZNF234, TIE1, CHD8

Column: pcbi.1010761.s009.xlsx-Fib_GEMs-V3231
Genes (16): KLF8, KLHDC7B, ZNF26, SFN, TUBA1A, ERRFI1, ARHGAP17, TXNDC16, SEMA4A, ZBTB2, TBCCD1, FAM228B, ZBED6, DCUN1D1, TRMT13, NAP1L3

Column: pcbi.1010761.s009.xlsx-Fib_GEMs-V3232
Genes (14): CACNA2D4, ZNF362, DUOXA2, SOCS1, RELCH, CUL4A, PCNX1, CACNB1, RUNX2, DDX39B, BTBD7, RBM33, SLX4, RALGPS2

Column: pcbi.1010761.s009.xlsx-Fib_GEMs-V3233
Genes (16): IQCB1, WDR44, RAB2B, REL, ZNF480, BROX, ELK4, SAMD1, CYSLTR2, INSIG1, GRAMD4, OSBPL10, RHOQ, F3, SLC27A3, ABCA1

Column: pcbi.1010761.s009.xlsx-Fib_GEMs-V3234
Genes (16): DNAAF2, PRR7, IL1RAP, MMP14, PPIC, ERCC6, DNAJC10, SCYL3, HOMER1, KCTD7, GLCCI1, AKR1B10, ITFG1, TAF3, IFIT3, ATP13A3

Column: pcbi.1010761.s009.xlsx-Fib_GEMs-V3235
Genes (17): OTULIN, MXD1, ITPKB, BGN, PPP1R10, KIF2A, SUSD1, RANBP9, SPRR1B, CAV1, THAP6, GDF11, RNPC3, DEFB1, ZNF420, LTBP4, ZZEF1

Column: pcbi.1010761.s009.xlsx-Fib_GEMs-V3236
Genes (17): MYO15B, RLF, CLCN6, CD68, NEK8, IGFBP6, MSL1, NPIPB4, TNFRSF9, APOL2, IL1RAP, MAGT1, AGO4, ACACB, FOS, XYLT2, NISCH

Column: pcbi.1010761.s009.xlsx-Fib_GEMs-V3237
Genes (17): CBX7, MICB, KLF7, AGO2, MAU2, WDR82, NFIB, ZNF529, SAMTOR, CPLX1, ZNF141, ZC3H12A, COG3, TOPORS, DUS2, SCYL2, PATL2

Column: pcbi.1010761.s009.xlsx-Fib_GEMs-V3238
Genes (14): ASXL1, TMEM120A, TMEM176B, TENT4B, PTGER4, LMCD1, XPA, PDLIM3, SUPT20H, RALGAPA2, GABARAPL1, TEP1, RNF43, ZNF467

Column: pcbi.1010761.s009.xlsx-Fib_GEMs-V3239
Genes (15): CHORDC1, GPATCH2L, OASL, CTBP1, ASS1, CWC25, ANKRD37, SLC9A8, SYNGAP1, HELB, GADD45G, FPR1, PTPRG, GRHL1, GNG11

Column: pcbi.1010761.s009.xlsx-Fib_GEMs-V3240
Genes (16): EPAS1, CARMIL2, LYRM1, PARP12, ZG16B, ZNF107, ZNF567, RANBP2, TUG1, ZNF814, MYO6, RAD17, ZSWIM8, MBD3, JAZF1, SLCO4A1

Column: pcbi.1010761.s009.xlsx-Fib_GEMs-V3241
Genes (14): ANKMY1, MUCL1, XIAP, SELE, RAB12, FOXN2, ZNF317, NRP2, POFUT2, UNC13D, SOS2, BMAL1, COL1A2, GPR162

Column: pcbi.1010761.s009.xlsx-Fib_GEMs-V3242
Genes (18): DDX60L, ULK3, ARHGAP29, ASF1A, CTSL, ZNF567, ZNF100, SAMD4A, VPS9D1, MAFK, GNG2, ITGB4, INSL3, ASB7, MMP10, FLT1, APOBEC3F, HMGCS1

Column: pcbi.1010761.s009.xlsx-Fib_GEMs-V3243
Genes (18): TMEM161B, CMC1, SCN9A, SFSWAP, KCNA3, LGALS7B, PELI1, KANSL1, CDKN2A, UBXN2A, TNC, PPP1R14B, ADAM28, MEPCE, GREM1, ARHGEF40, RHEX, TENT5A

Column: pcbi.1010761.s009.xlsx-Fib_GEMs-V3244
Genes (16): UAP1, GPHRB, PGM2L1, GRN, HEG1, ARHGEF6, ZDHHC20, ZBED5, ZNF692, ETFDH, CCL4, GAB3, C2CD5, PANK4, PEAR1, EIF2AK3

Column: pcbi.1010761.s009.xlsx-Fib_GEMs-V3245
Genes (16): NIBAN2, PCED1A, NR4A3, GPD2, BASP1, TUG1, OMD, KMT5C, FAM25A, RCOR3, ANKRD17, ZNF225, TCFL5, PNPLA6, NUP153, ATF1

Column: pcbi.1010761.s009.xlsx-Fib_GEMs-V3246
Genes (17): STAM, PTPRG, SLC9B1, EGFL6, CALML3, NKRF, IRF2BPL, NLK, MGA, HMGCS1, GCC1, CLSTN3, SEMA6B, ZNF839, TMEM181, RPP21, CFAP20

Column: pcbi.1010761.s009.xlsx-Fib_GEMs-V3247
Genes (18): AHR, NEK4, DHX57, SORD, FZD10, PXK, KLF7, CASC3, PPM1F, USP22, PIAS2, IL6, TARBP1, ZNF182, TTC9, APBB1, MMS22L, ZNF684

Column: pcbi.1010761.s009.xlsx-Fib_GEMs-V3248
Genes (19): PAQR7, H2BC11, ARL8B, SLK, NINL, ACP6, CEP170, GDPD5, WDR83, NAA30, COL5A2, NUP43, ADAMTS6, TTYH3, SLC9A8, FAP, LMNB1, ZNF480, GNAQ

Column: pcbi.1010761.s009.xlsx-Fib_GEMs-V3249
Genes (16): NBPF3, SUPV3L1, LRRC14, PRF1, PIK3R5, SATB1, SETD7, COL3A1, UNC13D, PHLDA2, UBE4A, SCAF8, KLF9, CAPN3, YY1AP1, SMG7

Column: pcbi.1010761.s009.xlsx-Fib_GEMs-V3250
Genes (18): ZNF784, TMEM120B, CREB1, C17orf67, NSG1, DNAJA4, ETV2, GXYLT1, SCGB3A1, S100A11, PDIK1L, NIBAN2, C15orf40, SMCHD1, CENPL, SPTLC2, ASPM, RPS6KB1

Column: pcbi.1010761.s009.xlsx-Fib_GEMs-V3251
Genes (18): EML2, ZNF563, RBP1, SLC10A7, LTA4H, INAFM2, TRRAP, DRC12, UBR4, ATR, EXOC2, MSL1, ZNF274, TTC33, TMEM244, ZNF18, TMX3, ESF1

Column: pcbi.1010761.s009.xlsx-Fib_GEMs-V3252
Genes (17): DLL4, ZNF600, SLPI, HNRNPLL, MTMR9, ITM2C, CC2D1A, HIPK1, LRRC7, LYRM7, ATR, ANPEP, IVNS1ABP, VAMP1, TBC1D19, SGMS2, NBR1

Column: pcbi.1010761.s009.xlsx-Fib_GEMs-V3253
Genes (17): THY1, CAPN15, NISCH, ATAD2, ZDHHC2, VTI1A, MICAL2, EGR1, ZNF316, LIF, DAPK2, DMKN, MEMO1, SPRR2G, EPB42, GJB6, ATOSA

Column: pcbi.1010761.s009.xlsx-Fib_GEMs-V3254
Genes (16): S100A14, RNF111, SYNE2, TARS3, ATF3, FBXL4, SETD5, PCYT1A, POLR1F, ZNF426, SETD1A, CNOT6, STXBP2, FRS3, SLC25A44, TSPAN1

Column: pcbi.1010761.s009.xlsx-Fib_GEMs-V3255
Genes (17): AGO4, KRT14, CCNA2, EGFL6, MICB, NCKAP5L, VPS13D, NOL9, JDP2, RDH11, EPS15L1, ZNF628, MPHOSPH9, DIABLO, TENT5A, CRIP2, PHF3

Column: pcbi.1010761.s009.xlsx-Fib_GEMs-V3256
Genes (14): AMIGO2, TACSTD2, ANKS3, DUOXA2, FAM117A, ACSS2, APCDD1, CDYL2, TIA1, SORL1, GMCL1, UNK, RHBDD1, FURIN

Column: pcbi.1010761.s009.xlsx-Fib_GEMs-V3257
Genes (18): LTN1, POU3F1, FLOT2, RPRD1A, ZNF124, DMTF1, MAP4K5, POLD4, PHC3, PGAP6, TDRD3, FOXP4, PLCB2, RFTN1, EGR2, RNF130, TAF1C, CST6

Column: pcbi.1010761.s009.xlsx-Fib_GEMs-V3258
Genes (18): APLN, WWTR1, SEZ6, N4BP2, MTSS1, SLC16A7, RAPGEF6, PLXDC1, CEP162, SLC24A1, CD9, SLC38A10, KBTBD7, POLG, AP3S2, CLMB, RPRD2, NOTCH2

Column: pcbi.1010761.s009.xlsx-Fib_GEMs-V3259
Genes (16): SNTB1, CASP10, RBM33, ASCC3, CHML, TMEM154, ZNF385D, PLAT, TUBB, SUPT3H, HERC6, FBF1, SHROOM1, TRPV2, EVI5L, TNFAIP3

Column: pcbi.1010761.s009.xlsx-Fib_GEMs-V3260
Genes (17): P2RY11, ZNF776, RBM48, ZBTB24, CCNK, CAPN10, CCNYL1, LYG2, DCN, S100PBP, GPR84, ARID1B, KIF13A, IGF2, HMG20A, ASTE1, NBL1

Column: pcbi.1010761.s009.xlsx-Fib_GEMs-V3261
Genes (17): YTHDF3, ZNF793, PRDM1, PANK4, LAMA3, SHLD2, COL5A1, MYL5, VEZF1, CYP2R1, CFL2, FABP4, ZNF595, CAVIN3, MMP2, GPANK1, TSC1

Column: pcbi.1010761.s009.xlsx-Fib_GEMs-V3262
Genes (15): C2orf69, ATOSB, TOX2, TGFBI, ITPR1, RFESD, STX12, ARMCX4, MADD, FANK1, NIN, NUP58, TRIM25, CREB3L2, SOX9

Column: pcbi.1010761.s009.xlsx-Fib_GEMs-V3263
Genes (16): LOXL1, ZNF747, DOCK9, DMTF1, APOE, VRK3, CD40, CXCL10, DUOXA2, TSLIG2, BASP1, MT1X, C17orf67, GPR155, CNBD2, DCP1A

Column: pcbi.1010761.s009.xlsx-Fib_GEMs-V3264
Genes (15): ADRB2, CXCL2, HBA2, MAP3K5, ZNF821, LRRK2, MYL5, ZNF721, SLC16A4, LMNB1, RCAN1, PEX39, CHMP6, PHACTR1, CTSZ

Column: pcbi.1010761.s009.xlsx-Fib_GEMs-V3265
Genes (16): SLC2A1, FRY, IREB2, TFE3, PSTPIP2, R3HDM2, HMGB2, TSPAN5, FABP3, HES4, UPP1, CA5B, RUBCN, LIG4, ITM2A, ZFC3H1

Column: pcbi.1010761.s009.xlsx-Fib_GEMs-V3266
Genes (18): EXOC8, TIMP3, ZKSCAN2, SOCS2, BROX, BLM, POLI, PPP1R35, NTHL1, SUGCT, ASCL2, LGR6, EXOG, SPSB2, CENPW, VPS18, CDK10, MYL11

Column: pcbi.1010761.s009.xlsx-Fib_GEMs-V3267
Genes (16): ZNF280D, FABP3, FBXL17, FBXO34, CCDC30, CTSC, ADAMTS9, ZNF440, GK5, RUNX1, CCL3, RHCG, ZNF329, AASDH, SH3YL1, IL1RAP

Column: pcbi.1010761.s009.xlsx-Fib_GEMs-V3268
Genes (19): ECHDC2, OMA1, AFF3, CWC22, EXD3, AP4E1, TCTA, GRK5, DNAJB1, IDE, FAM13A, ETS2, PPP1R12C, RAB3D, AP4S1, CALD1, ITK, YJEFN3, FIBIN

Column: pcbi.1010761.s009.xlsx-Fib_GEMs-V3269
Genes (17): ANKAR, DUSP4, CCDC144A, LSR, DUSP5, TFE3, CLSTN1, CCL5, ZNF43, CRADD, HPSE, STX17, PRKCD, PTHLH, ZNF484, TRIM39, HEY1

Column: pcbi.1010761.s009.xlsx-Fib_GEMs-V3270
Genes (17): TSPAN2, ARPIN, ANKRD36B, MIEF1, CHD1L, ZNF282, CUL4A, CNOT10, ZNF526, C9orf72, MTMR6, CCAR2, COX7A1, DUSP18, RPA1, APOA1, TMEM120B

Column: pcbi.1010761.s009.xlsx-Fib_GEMs-V3271
Genes (15): CACNA2D4, OSGIN2, COL17A1, SENP6, TMED8, FANK1, FOXJ2, TLR2, KCNJ8, TPPP3, EXOC8, LY96, NRP1, PLAU, NECTIN2

Column: pcbi.1010761.s009.xlsx-Fib_GEMs-V3272
Genes (17): ZSCAN25, NTS, ZNF318, TBC1D24, RASA3, MMP1, MTREX, GNG8, JMJD6, FOLR2, NPRL3, KRI1, EGR1, ZSCAN16, SBNO2, CRABP2, STAT2

Column: pcbi.1010761.s009.xlsx-Fib_GEMs-V3273
Genes (17): HPGD, KDM6A, LGALS7, MEGF9, EMSY, COQ10A, TNPO3, APOBEC3D, PCDH12, BCAS1, FIZ1, CKAP2, SNTB1, DHRS3, CXXC5, FAM43A, ASNSD1

Column: pcbi.1010761.s009.xlsx-Fib_GEMs-V3274
Genes (16): BEX3, THAP5, C19orf47, SACM1L, GDF11, PMCH, SLC9A6, SWAP70, SESN2, NPIPB15, PLCL2, MCOLN2, DIS3L2, UGCG, GDAP2, MLXIP

Column: pcbi.1010761.s009.xlsx-Fib_GEMs-V3275
Genes (16): GOLM2, XBP1, AKAP17A, ARMC8, G2E3, DOCK2, RBM14, RDH5, BEX2, ZNF700, ZNF721, GPRIN3, SAMD4A, ELP2, HERC6, CSNK1G3

Column: pcbi.1010761.s009.xlsx-Fib_GEMs-V3276
Genes (15): EPHB6, LRRC14, MLLT3, SEL1L, CAAP1, SLC2A3, CPSF7, SDC2, TCF7, TRIP12, SMAD7, GATD3, INPP4B, FAXDC2, LAMA3

Column: pcbi.1010761.s009.xlsx-Fib_GEMs-V3277
Genes (19): TNFRSF1B, CSF2, LGALS3BP, SORD, ANKRD28, TAPT1, TRUB1, TCN2, DGKQ, ZNF41, CYBRD1, CRCT1, ST3GAL1, ZNF84, ZNF420, RELL2, CDKN2C, MYLK, WDFY1

Column: pcbi.1010761.s009.xlsx-Fib_GEMs-V3278
Genes (16): MFAP5, NT5C3A, ABI3, RFWD3, RAB30, MBTD1, IFIT5, RHOB, C2orf76, HRH2, SFRP4, SLCO4A1, BRSK1, STAT5A, PLXDC1, POMT1

Column: pcbi.1010761.s009.xlsx-Fib_GEMs-V3279
Genes (16): WDR5B, HERC3, RAB11FIP1, BNIP3, IQCN, IL21R, CUL3, RHOBTB3, PIK3CB, FHL1, SLCO2B1, ENGASE, PGAP3, SRCAP, ZNF25, EIF2AK3

Column: pcbi.1010761.s009.xlsx-Fib_GEMs-V3280
Genes (18): SLF1, RLN1, RUNX1T1, ZNF783, PRSS22, HACD1, CAAP1, CCDC18, OXR1, KLF2, HMOX1, C12orf75, NOTCH1, SBNO1, HYCC2, PPP6R2, FOSB, AARSD1

Column: pcbi.1010761.s009.xlsx-Fib_GEMs-V3281
Genes (17): PRSS23, APAF1, KLHDC1, LMBR1L, SGK3, TULP4, USP10, WASHC4, MAP3K8, RESF1, TBC1D24, CAVIN1, BBC3, HES4, CLMB, DFFB, MYL11

Column: pcbi.1010761.s009.xlsx-Fib_GEMs-V3282
Genes (16): DUSP18, DHRS3, FBXW8, SOS2, SWAP70, SMAD4, RGPD5, DHRS1, UIMC1, TLR4, KIAA0319L, CIDEB, PGAP3, NAGA, SLC35A3, METTL16

Column: pcbi.1010761.s009.xlsx-Fib_GEMs-V3283
Genes (14): HILPDA, SLC35A3, FDXACB1, SNX27, TECPR1, PTMA, ZNF891, PHAF1, KDM1B, IER5L, SHISA2, CCN5, LGALS9B, CLEC14A

Column: pcbi.1010761.s009.xlsx-Fib_GEMs-V3284
Genes (17): ANAPC1, GABPB2, TFPI, ENTPD4, MAP3K7, MAP3K10, IFRD1, POMT1, ITGA2, ID2, PIP4P2, ZNF329, KLHL15, RGS4, COL10A1, FABP4, IGSF22

Column: pcbi.1010761.s009.xlsx-Fib_GEMs-V3285
Genes (16): CDC42EP4, UBE3D, IL12RB1, ZNF800, PM20D2, ZNF669, IKZF5, DHX38, DENND5A, CCL22, ST6GALNAC6, UNC119, SLC25A42, PPP1R3D, CTSD, ZGLP1

Column: pcbi.1010761.s009.xlsx-Fib_GEMs-V3286
Genes (16): DIPK2A, CYP1B1, IGFBP2, COG1, PLAU, ZNF678, AP1S3, CRKL, WAPL, DCP1B, POLR2A, ARK2C, AASDH, EPC2, ZNF568, PHF8

Column: pcbi.1010761.s009.xlsx-Fib_GEMs-V3287
Genes (18): ZDHHC2, ZSCAN5A, ZNF347, CD69, PRR14L, ZNF487, PRMT2IP, NOMO1, SLC35E1, ID1, USP6, HBEGF, TMEM80, RNF146, PCNX1, PLXND1, BCL2L11, CHM

Column: pcbi.1010761.s009.xlsx-Fib_GEMs-V3288
Genes (15): ZBTB21, SLC30A7, TMEM106A, SLC25A42, MAP1LC3B2, USP24, SFN, MAP1A, ZDHHC6, FMR1, CYYR1, NEDD1, FBXL5, ANXA1, ULK4

Column: pcbi.1010761.s009.xlsx-Fib_GEMs-V3289
Genes (18): CIDEB, ASB7, PLEKHN1, CXCL14, CMIP, RND3, C21orf91, SLC31A2, TNFRSF12A, USP51, FKBP15, ZNF256, MAP3K7CL, IFITM10, TRAPPC5, MT1M, SERPING1, CCNYL1

Column: pcbi.1010761.s009.xlsx-Fib_GEMs-V3290
Genes (16): PASK, STAU2, CLDN7, PHACTR1, TMTC2, GIGYF1, STEAP2, ETV2, MGST2, KIF2A, MAP3K5, ZSCAN9, GDPD1, ORMDL3, TYW5, FBF1

Column: pcbi.1010761.s009.xlsx-Fib_GEMs-V3291
Genes (17): ASPM, FBXL20, CCDC159, AOPEP, BNIP3, DXO, TLK1, PAXIP1, GPC3, DBT, RLF, GHRL, ACAT1, ZNF524, CSF1R, APCDD1, FAM174B

Column: pcbi.1010761.s009.xlsx-Fib_GEMs-V3292
Genes (17): SLC25A44, MTRFR, ZNF600, LTBP4, WDR26, TMCO6, TUBA1C, CUL2, PEX6, TSLIG3B, TUBA1A, EIF5A2, SLC38A9, JAK2, KLHDC10, LTB4R, MXRA5

Column: pcbi.1010761.s009.xlsx-Fib_GEMs-V3293
Genes (17): LACTB, ABCA1, GNLY, PANK3, ATG2B, TPCN2, R3HDM1, CCNL2, DUSP18, ECM1, NCOA6, TRIP12, ETFDH, FHIP2B, CAMTA2, MSI2, PLCL2

Column: pcbi.1010761.s009.xlsx-Fib_GEMs-V3294
Genes (17): HCFC2, ZFP90, CGRRF1, MR1, FAM43A, ZNF766, ZNF506, ZNF845, CPNE2, PEX1, INHBA, CDK5RAP1, KBTBD3, UVSSA, MCM3AP, SRGAP3, RGS2

Column: pcbi.1010761.s009.xlsx-Fib_GEMs-V3295
Genes (18): WBP1, ROBO4, DHX58, ADRB2, PLOD2, ZNF577, ATG16L2, KLHDC10, NBPF19, THAP2, PLEKHH2, PCNX4, SYNE2, GPAT4, CHRNA1, KLF2, CYP2R1, GNAQ

Column: pcbi.1010761.s009.xlsx-Fib_GEMs-V3296
Genes (19): IDE, ITGB8, IGFBP7, SERPINB7, NRF1, IRF4, SPEN, PRKCD, SLC25A26, ACVRL1, GMCL1, GADD45B, DCAF5, PTGES, MTHFR, BBS2, VPS11, GATA2, DSG3

Column: pcbi.1010761.s009.xlsx-Fib_GEMs-V3297
Genes (17): HEXIM1, SFR1, KMT2B, BTN2A1, C2CD2L, APOM, CAV2, RRAD, KLHL17, USP24, ANKDD1A, NCOA4, SNX29, VPS36, GOLGA8Q, ZDHHC21, ARSA

Column: pcbi.1010761.s009.xlsx-Fib_GEMs-V3298
Genes (17): DNAJC5, ELN, CSGALNACT2, FAM217B, CCDC88B, PYROXD1, PRKAG2, PRSS22, ZNF77, ZNF142, MRI1, RHOQ, ATOSB, SMIM1, ZKSCAN1, DPY19L3, SGSM2

Column: pcbi.1010761.s009.xlsx-Fib_GEMs-V3299
Genes (18): SLPI, OSGEPL1, TAF1, CADM1, ARMC8, ZNF766, TRMT1, PRPF18, COL12A1, ZSWIM9, GPR146, TRAPPC8, LCAT, FRY, ZNF251, TUBA1B, PALMD, TFPI2

Column: pcbi.1010761.s009.xlsx-Fib_GEMs-V3300
Genes (16): GAB3, PSAP, C1orf162, S1PR3, ENG, VPS18, SLFN11, KPNA2, EXOC6, ADAT2, PIP4P2, DDX60, ZMYM3, ABCA5, ZFYVE16, OSBPL10

Column: pcbi.1010761.s009.xlsx-Fib_GEMs-V3301
Genes (18): PTER, PSTPIP2, MGST2, CENPC, YJEFN3, FBN1, SERPING1, RMDN2, DNAJC27, ANKS1B, HAUS3, SUSD6, METTL18, LYN, SYT11, ING3, RCAN1, CCNYL1

Column: pcbi.1010761.s009.xlsx-Fib_GEMs-V3302
Genes (15): OXSR1, SLC71A2, XRN1, LOXL2, TOR1AIP1, CENPT, HIPK1, ZNF230, USP21, BLOC1S6, PDLIM1, RUNX3, ZBTB48, CUL9, PTGIR

Column: pcbi.1010761.s009.xlsx-Fib_GEMs-V3303
Genes (17): GNG11, TRIM73, TMEM100, PRRC2A, NF1, TMT1A, ZNF445, FXYD1, ZBTB38, EHBP1L1, DENND5A, APC, SOBP, FBXO33, GEMIN7, ATMIN, GNG8

Column: pcbi.1010761.s009.xlsx-Fib_GEMs-V3304
Genes (18): ZNF628, LPCAT4, MMRN2, PREX1, PDP2, CXCL16, DRC12, FHOD1, MAN2A1, CXCL9, PYGL, PBX4, MOAP1, TRERF1, KANK3, COA6, SECTM1, COL4A1

Column: pcbi.1010761.s009.xlsx-Fib_GEMs-V3305
Genes (16): ZNF16, HMGB2, IGFBP6, MED23, IER3, YOD1, HYCC1, DUSP1, COG3, H1-0, PLOD2, MAP3K14, PDS5A, CYGB, H2AX, SMCO4

Column: pcbi.1010761.s009.xlsx-Fib_GEMs-V3306
Genes (18): SNIP1, ATP2B4, MED17, GPR82, SEMA3C, TEPSIN, CPEB2, PAN3, FAM193A, C17orf67, TENT2, PDGFRB, PHF8, RNF216, RNF144B, CD40, NPPC, ZNF461

Column: pcbi.1010761.s009.xlsx-Fib_GEMs-V3307
Genes (16): RAB33B, NR4A1, CWF19L1, SPARC, RSAD1, SYS1, MAML3, PCYT2, CHCHD6, MARCKSL1, MAP4K5, NHERF2, TBL1X, NT5C3A, TP53I11, PAQR7

Column: pcbi.1010761.s009.xlsx-Fib_GEMs-V3308
Genes (15): RAB1B, RAB2B, PEX39, COG8, ZNF582, LUM, PRKCD, COL7A1, APMAP, GON4L, FRZB, RND1, DHX37, RBL1, IFI30

Column: pcbi.1010761.s009.xlsx-Fib_GEMs-V3309
Genes (17): ANKAR, TP53INP2, XRN1, SMAD7, VPS45, ZNF324, ELMO2, ATG14, ZCCHC10, WDR48, PRKRIP1, CABIN1, GNG7, CABLES2, MED13, BTN2A1, GPR137B

Column: pcbi.1010761.s009.xlsx-Fib_GEMs-V3310
Genes (18): TXN, PDGFD, ZNF18, MICA, ALPK1, IL6ST, RRP12, TNRC6C, NCOA1, GLE1, MIEF1, ZNF124, SLC18B1, CDK5R1, ZNF141, SEC23A, DHX30, NPHP3

Column: pcbi.1010761.s009.xlsx-Fib_GEMs-V3311
Genes (16): KRT8, AGO1, ATF2, CLIP4, PATZ1, PKIB, FAM91A1, ERCC6, DHRS3, FMO5, CSTF2T, GPATCH2L, RAPGEF2, PILRB, RAB24, MAP3K10

Column: pcbi.1010761.s009.xlsx-Fib_GEMs-V3312
Genes (16): TRAF6, PRKACB, MACC1, PLCG1, LEF1, YPEL2, ZNF222, ZNF529, PDGFRB, RANBP2, XRCC4, SMAD3, EDRF1, TIMP1, ZNF736, ZNF407

Column: pcbi.1010761.s009.xlsx-Fib_GEMs-V3313
Genes (18): MLYCD, MAP9, ETFDH, C12orf75, ERMAP, KDM5D, TOP3B, SMIM5, UAP1, COL8A1, PROCA1, DUOX2, MRTFB, NAA16, PLEKHH2, CDK13, OGT, TCHP

Column: pcbi.1010761.s009.xlsx-Fib_GEMs-V3314
Genes (17): DIAPH2, GSTM3, PURB, PLAT, ELN, ETV2, PDP2, TNFRSF11B, TNFSF15, CPT1A, CCPG1, RIPK2, KANSL1L, SLC2A1, MT1F, C1orf21, LMNB1

Column: pcbi.1010761.s009.xlsx-Fib_GEMs-V3315
Genes (17): KIFC2, PIGN, GADD45A, TIE1, ZNF821, VMAC, RGS2, CERT1, ZNF83, SLC2A3, HSPB8, YBEY, MAPRE2, MYL5, GPX1, ANKRD36, GRN

Column: pcbi.1010761.s009.xlsx-Fib_GEMs-V3316
Genes (17): LRCH3, ZNF345, EGLN1, TLE3, PACS1, SLC30A1, LBH, CACNB1, LPCAT1, SELENON, DCUN1D1, ABCB4, PRIMPOL, GBP3, TSPAN2, GCHFR, N4BP3

Column: pcbi.1010761.s009.xlsx-Fib_GEMs-V3317
Genes (16): TARBP1, SETD6, UBE2V1, TTLL4, LMO2, PPFIBP1, EPHA2, DGKD, FEM1B, IGFBP4, ZCCHC7, ADH7, SPRR1B, EPHA1, TNFRSF13C, WASHC4

Column: pcbi.1010761.s009.xlsx-Fib_GEMs-V3318
Genes (17): ZNF385D, SLF2, TIMP2, DENND6A, FHL1, PAK1, NAA40, MMEL1, RPS6KA3, ARHGEF26, ZMYND11, ZZEF1, PRKAR2B, APOBEC3H, KLHL20, NPIPB15, GALK2

Column: pcbi.1010761.s009.xlsx-Fib_GEMs-V3319
Genes (14): PLEKHF2, TSPYL4, MTM1, COL3A1, TCHP, ID4, CHKB, MAPRE2, ENDOV, SLC20A1, AMMECR1, MMAA, CCND1, ZBED4

Column: pcbi.1010761.s009.xlsx-Fib_GEMs-V3320
Genes (17): GMCL1, ATP2B4, RCSD1, LPIN2, CDKN2C, C21orf91, TRIM52, DPP4, CHSY1, FST, RAI14, FILIP1L, UCN, ACSL1, AXIN1, DGKQ, TBC1D19

Column: pcbi.1010761.s009.xlsx-Fib_GEMs-V3321
Genes (17): ANKRD36B, MARF1, ARL4A, RBM15, SORBS2, PBX2, CPEB3, FAM43A, PIKFYVE, FMOD, APOL2, APH1B, SLC30A4, IL1R2, IL17RA, MAN1C1, CAPN12

Column: pcbi.1010761.s009.xlsx-Fib_GEMs-V3322
Genes (15): ENO2, KDM3A, SFSWAP, ZC3H8, ARID1B, EHBP1L1, UACA, VPS36, PIK3AP1, PPWD1, UTY, KRT19, ADAP2, ARSG, PITPNC1

Column: pcbi.1010761.s009.xlsx-Fib_GEMs-V3323
Genes (17): ARMCX4, CHUK, SESTD1, JAK2, TAS2R14, GDPGP1, AGGF1, TASOR, RASSF3, EGR3, MAGIX, LFNG, TFEB, TNKS2, TUBB, TMEM127, ZNF687

Column: pcbi.1010761.s009.xlsx-Fib_GEMs-V3324
Genes (19): RABL2A, HSPA1B, ATF3, RNF157, TMEM131L, PELI1, MAP3K12, COL17A1, HIF1AN, TBC1D10B, CNN3, CTSD, IGF2, LIF, TNFSF10, KIF2A, BOLA2B, ALDH5A1, TMEM158

Column: pcbi.1010761.s009.xlsx-Fib_GEMs-V3325
Genes (17): CDC42EP4, USP9X, CMPK2, ARRDC3, SAMTOR, FAR1, SNCG, ANKMY1, SPMIP4, KIF3A, ASB7, GAPT, VWF, CTBS, TMEM127, DYSF, MAP3K12

Column: pcbi.1010761.s009.xlsx-Fib_GEMs-V3326
Genes (17): NCOA3, SGSM2, CD101, UBR1, GOLPH3, ZNF487, OXSR1, PHLDB3, CTSK, PNPLA8, RABGEF1, RPS6KA5, RALGDS, CCDC14, KIF21B, WDR7, BAZ2B

Column: pcbi.1010761.s009.xlsx-Fib_GEMs-V3327
Genes (16): APH1B, TOB2, PLCL2, TDRD9, OLFM2, C11orf96, MAPK14, CD96, SLC25A24, SPIDR, CYB561D1, PLPP5, TBX1, CLEC11A, PRKAB2, STAG1

Column: pcbi.1010761.s009.xlsx-Fib_GEMs-V3328
Genes (18): RIN3, PGGT1B, WDR27, SRF, AOAH, FBXO48, ZNF589, CAMK1, MINDY2, FN1, CPVL, TBC1D20, ZNF787, MPHOSPH9, TMEM244, ID4, RCBTB2, EFNA1

Column: pcbi.1010761.s009.xlsx-Fib_GEMs-V3329
Genes (17): PPP6R3, GCC1, COMP, AP5Z1, PPIP5K2, CTHRC1, SLC2A4RG, ERCC6, OTUD7A, TSPAN13, ZNF84, CD83, ZNF184, SLC7A6, ZNF211, UBE4A, NLRP12

Column: pcbi.1010761.s009.xlsx-Fib_GEMs-V3330
Genes (17): TRIM46, NPRL3, COG2, ULK2, RPS6KB1, FANCA, ADAMTS1, ARL4A, LAMC2, SRCAP, ZNF467, TUBA1B, GRHL1, MCM5, PLEKHG3, DOK3, PCNX2

Column: pcbi.1010761.s009.xlsx-Fib_GEMs-V3331
Genes (17): TRIB1, FAM25A, DSC2, DFFB, GLMN, ITGB2, SERPINE1, SLITRK4, S100A7, ZNF567, MAGT1, ZNF780B, FBXO48, KLHL8, TMEM86B, CFL2, GTSF1

Column: pcbi.1010761.s009.xlsx-Fib_GEMs-V3332
Genes (18): DNASE1, STAP1, UBN2, CCL4, CHRNB1, RESF1, KLK8, STK38L, ATP9B, SCO2, ARHGAP26, TFEB, ZNF799, MYLK, NFKBIA, SPARC, ITFG1, LFNG

Column: pcbi.1010761.s009.xlsx-Fib_GEMs-V3333
Genes (15): ATF3, CD55, IRS2, BATF3, THAP7, S100A6, CBLB, PDE4D, BOLA2B, ALKBH6, RNF122, ASAH1, MGA, GPR132, CNN3

Column: pcbi.1010761.s009.xlsx-Fib_GEMs-V3334
Genes (18): NGLY1, PDZK1IP1, ZNF875, ZNF582, ARMC7, NTRK2, PPTC7, KIDINS220, CTSV, CD302, AGMAT, LRIF1, RNF157, KANSL1L, DAB2, WDR26, STAT5B, KIAA2013

Column: pcbi.1010761.s009.xlsx-Fib_GEMs-V3335
Genes (16): ADAT2, CSF2RB, STK26, IGFBP7, ASCC3, SELENOM, HEATR5B, EFEMP1, EML4, AP4S1, FBXO31, CHM, MMP14, ZNF8, CHERP, SELENOP

Column: pcbi.1010761.s009.xlsx-Fib_GEMs-V3336
Genes (17): ZNF641, CXXC1, CAMK2D, GALC, KRT7, LAG3, SCLT1, NDRG1, ARHGEF3, TMF1, SDCBP2, LPGAT1, LAMC1, MCAM, TRANK1, ANKRD13A, MPZL3

Column: pcbi.1010761.s009.xlsx-Fib_GEMs-V3337
Genes (12): GRN, NBEAL2, IFI44, RAB13, GABPB2, SYNE3, BOLA2B, ZMIZ1, LEMD3, RCN3, GMFB, SUPT3H

Column: pcbi.1010761.s009.xlsx-Fib_GEMs-V3338
Genes (17): MT1H, CDKN1A, COL17A1, EGFL6, C1S, RTKN2, MTMR4, GFOD1, ZBTB33, CFP, ZNF264, METTL22, FUT4, SPATA6, INTS15, TAF13, ISLR

Column: pcbi.1010761.s009.xlsx-Fib_GEMs-V3339
Genes (15): TSPAN2, DLG1, IST1, MX1, C19orf38, MAP2K4, NDRG1, HELLS, GABARAPL1, RAB11FIP1, CLCN6, HSD17B7, ZNF786, TTF1, EAF2

Column: pcbi.1010761.s009.xlsx-Fib_GEMs-V3340
Genes (11): MGP, UGDH, TLE3, STK11, GALNT11, ZNF420, HBA2, HOOK3, MAD2L1, NBPF10, DIDO1

Column: pcbi.1010761.s009.xlsx-Fib_GEMs-V3341
Genes (17): CLCN6, ANKRD36B, DHRS1, ABCD1, ZHX3, SERPINB8, SLA, PSAP, HBA2, STAT5B, MXD1, NAA16, SLC30A4, FRY, USP33, RIPOR2, GBP1

Column: pcbi.1010761.s009.xlsx-Fib_GEMs-V3342
Genes (17): MMEL1, RNF141, AHCYL2, ZNF528, SHTN1, SLMAP, OTUD3, ZBTB21, POLRMT, BICD1, ABHD18, TRIB1, KRT6B, NUP98, ATXN1, ZNF514, GNAO1

Column: pcbi.1010761.s009.xlsx-Fib_GEMs-V3343
Genes (16): GOLM2, ARK2C, IGFBP6, SOX9, DCAF15, RGCC, SGK1, PWWP2A, ACSF3, IFITM3, WDR7, MEGF9, GTPBP1, IGF1, STX11, ST6GAL1

Column: pcbi.1010761.s009.xlsx-Fib_GEMs-V3344
Genes (16): LPIN2, AKNA, CWC25, XPO4, ZNF160, SPATA33, INPPL1, PRRT3, TNFSF15, ZNF787, CXCL1, ASB1, TC2N, MMP19, CHSY1, CNOT8

Column: pcbi.1010761.s009.xlsx-Fib_GEMs-V3345
Genes (18): MX1, TUBGCP4, SLC9A9, UBOX5, ZNF227, DAPK2, MIOS, SEL1L, ACRBP, MAP9, ARL8B, UCN, FAM117B, NBN, NEK9, LAMC2, MTF1, ZNF587B

Column: pcbi.1010761.s009.xlsx-Fib_GEMs-V3346
Genes (17): PLAGL2, WWC3, KLHDC7B, PRR4, SRGN, TPRN, HECA, RGPD5, CENATAC, CHORDC1, HCFC2, ELMO2, CMTM4, GCLC, AP1S3, NFATC2IP, ZNF669

Column: pcbi.1010761.s009.xlsx-Fib_GEMs-V3347
Genes (17): TBC1D10B, SERF1A, GK, SGK3, SOCS7, LMNA, EDRF1, AGMAT, NFATC1, ANGPTL2, COL4A1, MBD5, TET2, SRF, TUBA1A, PUM1, CD80

Column: pcbi.1010761.s009.xlsx-Fib_GEMs-V3348
Genes (18): PER1, PM20D2, S1PR3, BRD9, DUSP28, ZNF419, TNFRSF13C, TET3, HDDC3, TBX1, CBLL1, BACH2, NIN, D2HGDH, MS4A7, RENBP, LAMB3, PBX2

Column: pcbi.1010761.s009.xlsx-Fib_GEMs-V3349
Genes (17): ZNF585B, MICU2, RBM12, STIM1, FBXO9, LILRB3, BST1, ESCO1, YY2, EEF1G, POFUT2, TRAPPC2, MAP4K5, DHX30, NEU3, F2R, YBEY

Column: pcbi.1010761.s009.xlsx-Fib_GEMs-V3350
Genes (19): CEP128, STK24, FCRLA, UHRF2, PTAFR, HUS1, FRMD3, OBI1, GLCCI1, LRIG1, RORA, DSP, KLC1, CXCL2, STX11, FAM76B, GPR82, TDRD9, ZRANB1

Column: pcbi.1010761.s009.xlsx-Fib_GEMs-V3351
Genes (15): PDE4A, EXOC2, SPON1, DHX57, CCDC184, ADPRH, AGR2, IFIT3, BACE2, COXFA4L3, NEK4, CDH5, CDC42EP3, STX16, ZDHHC2

Column: pcbi.1010761.s009.xlsx-Fib_GEMs-V3352
Genes (17): PHKG2, ACADSB, RARRES2, SLC17A5, MPZ, TMEM191B, VILL, PLBD1, SRD5A3, LRIG1, SH2D3A, PATL1, ZNF100, DGCR6, IFI44L, DCAF1, GSN

Column: pcbi.1010761.s009.xlsx-Fib_GEMs-V3353
Genes (15): ZNF317, BTG1, LOXL1, PBX2, RFNG, P4HTM, BEX3, RPS27, COG8, TSPAN4, MBD6, MRPL10, NR4A3, SH3BGRL2, LMTK3

Column: pcbi.1010761.s009.xlsx-Fib_GEMs-V3354
Genes (16): ERMAP, CCL3L3, ZNF548, SPATA33, ZFYVE28, SNRK, MRNIP, LGMN, TRIM46, JUN, SLMAP, RAB8B, CAPN10, SGMS1, HEMK1, INHBA

Column: pcbi.1010761.s009.xlsx-Fib_GEMs-V3355
Genes (16): AXIN1, CPA5, BNIP3, SETX, ZNF557, ZNF211, CMPK2, PRR14, GZMA, SQLE, RBM14, SLC36A4, VPS50, BBC3, GOLGA8Q, ZNF230

Column: pcbi.1010761.s009.xlsx-Fib_GEMs-V3356
Genes (18): SERAC1, S100P, INO80D, GSN, ADAT2, ZNF527, MAP1B, TUBB2B, BLOC1S3, SMC1A, ACAT1, AGER, ZNF335, NAA16, CLIP4, ADNP, FKBP15, APOL3

Column: pcbi.1010761.s009.xlsx-Fib_GEMs-V3357
Genes (17): ZNF707, CXCL12, ZNF605, ADGRL4, CENPW, TSLIG2, RUNDC1, LGMN, ACTR3B, GPR183, ZNF107, HSPB8, ANPEP, ECM1, VNN1, CCNT1, LY96

Column: pcbi.1010761.s009.xlsx-Fib_GEMs-V3358
Genes (17): SPINK5, SSX2IP, PRSS23, H2AX, UVSSA, IGFL2, FAM53C, SLC12A6, CLASP2, PPP1R3B, CCDC50, ELF3, ZSCAN5A, UBE2Q1, GCA, ALS2, CTTN

Column: pcbi.1010761.s009.xlsx-Fib_GEMs-V3359
Genes (18): SPINK6, CASS4, ZNF502, WDR83, ATP13A2, STARD4, CLN3, LEPR, RORA, FCMR, SETD1A, CTSS, PERP, ST3GAL1, RASA4, WAPL, GALNT11, TLNRD1
